Paper: PMC9013654 (part 1 of 10)
Source: Rummagene, which extracts columns of genes from supplementary tables. Genes are given as human symbols even where the study used another organism, and not in the table's order.

Column: mmc17.xlsx-Sheet_1-Unnamed_1; mmc16.csv--Unnamed_9
Caption: Supplementary data 17Average expression of 82 DEGs in 5 B cell subsets
Genes (72): ACTG1, AHNAK, ARHGAP24, BACH2, BANK1, BLK, CCL5, CD3E, CD74, CD79A, CD79B, CD82, CD99, CIB1, CPNE5, CRIP1, CST3, CXCR4, EZR, FCER1G, FCER2, FCN1, FCRL1, FCRL2, FCRLA, FOS, GAPDH, GNLY, GPR183, GRN, HLA-DQA1, HLA-DQB1, HLA-DRA, HSP90B1, HSPA8, HVCN1, IFITM1, IL32, IL4R, IL7R, JCHAIN, KLF6, LST1, LTB, LYZ, MS4A1, NIBAN3, NKG7, PDLIM1, PLPP5, POU2AF1, POU2F2, PPIB, RALGPS2, S100A10, S100A11, S100A4, S100A8, S100A9, SPIB, SRGN, SSR4, SUB1, SYK, TCL1A, TNFRSF13B, TSPAN13, TTN, TYROBP, UBE2N, VIM, VOPP1

Column: mmc12.xlsx-CD8__effector-GZMK_right_de-gene
Caption: Supplementary data 12Datasets of total DEGs in 13 T cell subsets from convalescent moderate or severe patients in comparison with those of HDs
Genes (12): ARL4C, CELF2, COTL1, GBP5, GIMAP7, KLF6, KLRB1, KLRG1, RAC1, RPS2, TAGAP, VAMP2

Column: mmc12.xlsx-CD8__effector_memory_right_de-gene
Caption: Supplementary data 12Datasets of total DEGs in 13 T cell subsets from convalescent moderate or severe patients in comparison with those of HDs
Genes (8): BTN3A2, CD8B, DIP2A, GIMAP7, KLRG1, MYOM2, RAC1, S100A8

Column: mmc12.xlsx-gdT_right_de-gene
Caption: Supplementary data 12Datasets of total DEGs in 13 T cell subsets from convalescent moderate or severe patients in comparison with those of HDs
Genes (19): ARL4C, ATM, BTN3A2, C16orf54, DIP2A, EIF3A, ERN1, GBP5, GIMAP7, KLRG1, PRF1, PTPRC, RAC1, RPS10, S100B, SYNE2, TAGAP, TUT4, TYROBP

Column: mmc12.xlsx-NKT_right_de-gene
Caption: Supplementary data 12Datasets of total DEGs in 13 T cell subsets from convalescent moderate or severe patients in comparison with those of HDs
Genes (7): BTG1, BTN3A2, IRF1, KLRG1, MYOM2, RAC1, RPS26

Column: mmc12.xlsx-NKT-CD160_right_de-gene
Caption: Supplementary data 12Datasets of total DEGs in 13 T cell subsets from convalescent moderate or severe patients in comparison with those of HDs
Genes (14): BTG1, CMC1, COTL1, DIP2A, GZMK, IL7R, KLRG1, LTB, OGT, RAC1, RPS2, SELL, TCF7, ZFP36L2

Column: mmc12.xlsx-MAIT_right_de-gene
Caption: Supplementary data 12Datasets of total DEGs in 13 T cell subsets from convalescent moderate or severe patients in comparison with those of HDs
Genes (6): ARL4C, KLRG1, SLC4A10, TAGAP, TC2N, VAMP2

Column: mmc13.xlsx-HLA_T_HD_df-features_plot; mmc13.xlsx-HLA_T_Moderate_df-features_plot; mmc13.xlsx-HLA_T_Severe_df-features_plot
Caption: Supplementary data 13Datasets of average expression of HLA genes in 13 T cell subsets from convalescent moderate or severe patients in comparison with those of HDs
Genes (19): HLA-A, HLA-B, HLA-C, HLA-DMA, HLA-DMB, HLA-DOA, HLA-DOB, HLA-DPA1, HLA-DPB1, HLA-DQA1, HLA-DQA2, HLA-DQB1, HLA-DQB2, HLA-DRA, HLA-DRB1, HLA-DRB5, HLA-E, HLA-F, HLA-G

Column: mmc18.xlsx-Pre-B_right_de-gene
Caption: Supplementary data 18Datasets of total DEGs in 5 B cell subsets from convalescent moderate or severe patients in comparison with those of HDs
Genes (52): ATAD5, ATP1B3, BIRC6, CD79A, CERS5, CHFR, CIAO2B, CPSF2, CREB5, DDX18, DICER1, DNAJC19, DPH3, EDEM1, ERCC8, FCER2, GFUS, GSTM4, LAGE3, LSM4, M6PR, MARF1, MKRN2, MLLT3, MLX, MRPL9, N4BP3, PDE4B, POLE3, POLR2B, RPE, RPS10, SCAF11, SLC2A6, SMCO4, SNRPE, SNX9, SYCE1L, TCL1A, TGIF1, THAP5, TNFSF4, USF1, USF3, WDCP, ZFAND3, ZMAT1, ZNF107, ZNF22, ZNF28, ZNF791, ZNG1A

Column: mmc18.xlsx-Maginal_zone_B_right_de-gene
Caption: Supplementary data 18Datasets of total DEGs in 5 B cell subsets from convalescent moderate or severe patients in comparison with those of HDs
Genes (8): BIRC3, COTL1, ERAP2, HLA-DRB5, PARP15, PNRC1, RPS2, TTN

Column: mmc18.xlsx-Plasma_B_right_de-gene
Caption: Supplementary data 18Datasets of total DEGs in 5 B cell subsets from convalescent moderate or severe patients in comparison with those of HDs
Genes (6): CD47, COTL1, OGT, RBL2, RESF1, RNF149

Column: mmc18.xlsx-Memory_B_right_de-gene
Caption: Supplementary data 18Datasets of total DEGs in 5 B cell subsets from convalescent moderate or severe patients in comparison with those of HDs
Genes (7): ATRX, COTL1, MORC3, NBPF14, NBPF26, PTPRC, RPS2

Column: mmc11.xlsx-Sheet_1-Unnamed_1
Caption: Supplementary data 11Average expression of 142 DEGs in 13 T cell subsets
Genes (120): ACTG1, ACTN1, AHNAK, AIF1, ANXA1, AOAH, AQP3, AREG, CAMK4, CARS1, CCL3, CCL4, CCL5, CCR6, CCR7, CD247, CD27, CD4, CD5, CD52, CD69, CD74, CD8A, CD8B, CDKN1A, CLDND1, CLIC3, CMC1, COTL1, CRIP1, CRIP2, CST7, CTLA4, CXCR4, DNAJB1, DUSP1, DUSP2, DUSP4, EEF1B2, FCER1G, FCGR3A, FGFBP2, FOS, FOXP3, GK5, GNLY, GPR183, GZMB, GZMH, GZMK, H1-4, HLA-DPA1, HLA-DPB1, HLA-DRA, HLA-DRB1, HSPA1A, HSPA1B, IER2, IL2RB, IL32, IL6ST, IL7R, INPP4B, ITGB1, JUN, JUNB, KIR3DL1, KLRB1, KLRC1, KLRC3, KLRF1, KLRG1, LDHB, LEF1, LGALS1, LGALS3, LTB, LYAR, MAL, MAP3K8, MYOM2, NELL2, NFKBIA, NKG7, NOSIP, NR4A2, PASK, PIK3IP1, PIK3R1, PLP2, PPP1R15A, PRF1, PTGDS, RCAN3, RGS1, RGS10, RNASET2, RPS13, RPS26, S100A10, S100A4, S100B, SELL, SH2D1B, SH3BGRL3, SLC2A3, SPON2, TCF7, TIGIT, TMEM123, TNF, TNFAIP3, TRABD2A, TSHZ2, TTN, TYROBP, VIM, ZEB2, ZFP36, ZNF683

Column: mmc5.xlsx-0-gene
Caption: Supplementary data 5Datasets of 47 major cell types identified
Genes (1010): AAK1, ABI3, ABLIM1, ACADVL, ACAP2, ACTB, ACTG1, ACTN4, ACTR2, ACTR3, ADA2, ADAM8, ADGRE5, ADGRG1, ADIPOR1, ADTRP, AGTPBP1, AGTRAP, AHNAK, AIF1, AK5, AKAP13, AKIRIN2, AKNA, ALDH2, ALDOA, ALOX5, ALOX5AP, ANAPC11, ANKRD55, ANO6, ANP32B, ANXA1, ANXA2, ANXA4, ANXA5, ANXA6, AOAH, AP1S2, AP2M1, AP2S1, APBB1, APLP2, APMAP, APOBEC3C, APOBEC3G, APOL6, AQP3, ARAP2, ARF1, ARF3, ARF5, ARF6, ARHGDIA, ARL4C, ARL5A, ARPC1B, ARPC2, ARPC3, ARPC4, ARPC5, ARPC5L, ARRB2, ASAH1, ATF7IP2, ATG3, ATOX1, ATP1B3, ATP2B1, ATP2B4, ATP5F1B, ATP5MF, ATP6V0B, ATP6V0C, ATP6V0D1, ATP6V0E1, ATP6V1F, B2M, B4GALT1, BACH1, BACH2, BAX, BCAP31, BCL11B, BCL2A1, BEST1, BEX2, BHLHE40, BID, BIN2, BLOC1S1, BLVRA, BLVRB, BRD2, BRK1, BSG, BST2, BTF3, BUD31, BZW1, C12orf57, C12orf75, C19orf38, C1orf21, C5AR1, CALHM6, CALM1, CALM2, CALR, CAMK4, CANX, CAP1, CAPG, CAPN1, CAPN2, CAPNS1, CAPZA1, CAPZA2, CAPZB, CARD16, CASP1, CASP4, CASP8, CAST, CCDC12, CCL3, CCL4, CCL5, CCNH, CCR7, CD14, CD151, CD244, CD247, CD27, CD28, CD300A, CD302, CD36, CD3D, CD3E, CD4, CD40LG, CD48, CD5, CD53, CD58, CD6, CD63, CD68, CD69, CD74, CD79B, CD83, CD8A, CD8B, CD99, CDC42, CDC42EP3, CDK2AP2, CDKN1A, CDKN1B, CDKN2D, CEBPB, CEBPD, CEP78, CFD, CFL1, CFLAR, CFP, CHCHD2, CHD9, CHMP2A, CHMP7, CHST12, CIMAP1B, CKLF, CLEC12A, CLEC2B, CLEC4A, CLEC7A, CLIC1, CLIC3, CMC1, CMIP, CMTM6, CNPY3, COMMD6, COMT, COPE, COTL1, COX17, COX5A, COX6A1, COX7B, COX7C, COX8A, CPPED1, CPVL, CREM, CRIP1, CRLF3, CRTAP, CSF3R, CSK, CSRNP1, CST3, CST7, CSTA, CSTB, CTSA, CTSB, CTSC, CTSD, CTSH, CTSS, CTSW, CTSZ, CUX1, CX3CR1, CXCR4, CYB5R3, CYBA, CYBB, CYCS, CYRIA, CYRIB, DBI, DDIT3, DDIT4, DDX21, DEK, DENND3, DERL1, DGKA, DHRS7, DIAPH1, DNAJA1, DNAJB6, DNAJC1, DOK2, DRAP1, DSTN, DUSP1, DUSP2, DUSP6, DYNLL1, DYNLT1, EEF1A1, EEF1B2, EEF1D, EEF1G, EEF2, EEIG1, EFHD2, EID1, EIF2S3, EIF3A, EIF3E, EIF3H, EIF3L, EIF4A1, EIF4B, EIF4EBP1, EIF4G2, EIF6, ELOB, ELOVL1, EMB, EMC3, EMP3, ENO1, ENY2, EPHX2, EPS15, ERN1, ERP44, ETF1, ETFA, EVI2B, EZR, F2R, FAU, FBL, FBXW5, FCER1G, FCGR2A, FCGR3A, FCGRT, FCMR, FCN1, FCRL6, FERMT3, FGFBP2, FGL2, FGR, FHIT, FKBP11, FKBP1A, FLNA, FLT3LG, FMNL1, FOS, FOSB, FOSL2, FOXP1, FPR1, FTH1, FTL, FYB1, FYN, G6PD, GABARAP, GABARAPL1, GADD45B, GAPDH, GBP5, GCA, GCC2, GDI2, GET3, GIMAP1, GIMAP2, GIMAP4, GIMAP5, GIMAP7, GK5, GLIPR1, GLIPR2, GLRX, GLTP, GLUL, GNAI2, GNAI3, GNB2, GNG2, GNG5, GNLY, GNPTAB, GPR65, GRAP2, GRB2, GRK2, GRN, GSTO1, GSTP1, GTF3C1, GUK1, GYG1, GYPC, GZMA, GZMB, GZMH, GZMK, GZMM, H1-4, H2AC19, H2AC6, H3-3A, H3-3B, HACD4, HCK, HCLS1, HCST, HERPUD1, HEXB, HINT1, HLA-A, HLA-B, HLA-C, HLA-DMA, HLA-DMB, HLA-DPA1, HLA-DPB1, HLA-DQA1, HLA-DQB1, HLA-DRA, HLA-DRB1, HLA-DRB5, HLA-E, HM13, HMGB1, HNRNPA1, HOPX, HSBP1, HSH2D, HSP90AA1, HSP90B1, HSPA1A, HSPA5, HSPB1, ID2, IDH2, IDI1, IDS, IER2, IER3, IFI27L2, IFI30, IFITM2, IFITM3, IFNGR1, IFNGR2, IGFBP7, IGSF6, IKZF1, IKZF3, IL10RA, IL2RB, IL6ST, IL7R, ILK, INPP4B, INPP5D, INSIG1, IPCEF1, IQGAP1, IQGAP2, IRF1, IRF8, ISG15, ITGA4, ITGA6, ITGAL, ITGAM, ITGAX, ITGB1, ITGB2, ITK, IVNS1ABP, JAZF1, JMJD6, JPT1, JUN, JUNB, JUND, KCNA3, KLF10, KLF6, KLRB1, KLRC3, KLRD1, KLRF1, KLRG1, LAIR2, LAMTOR1, LAMTOR2, LAMTOR5, LAPTM4A, LASP1, LAT2, LCP1, LDHA, LDHB, LDLRAP1, LEF1, LEPROTL1, LGALS1, LGALS2, LGALS3, LGALS9, LILRA5, LILRB1, LILRB2, LIMS1, LINS1, LITAF, LMAN2, LMO4, LRRFIP1, LSP1, LST1, LTB, LY6E, LY86, LYAR, LYN, LYST, LYZ, MACF1, MACROH2A1, MAFB, MAL, MAML2, MAP1LC3B, MAP2K3, MAP3K8, MAPK1, MAPK1IP1L, MAPRE2, MARCHF1, MATK, MBP, MCL1, MCTP2, MCUB, MEF2C, METRNL, MFSD1, MGAT1, MGAT4A, MIDN, MIEN1, MIS18BP1, MLLT3, MNDA, MOB1A, MPEG1, MPP1, MRPL10, MS4A6A, MS4A7, MSN, MT-CO1, MT-ND2, MT2A, MTPN, MTSS1, MXD1, MYADM, MYC, MYD88, MYDGF, MYH9, MYL12A, MYL12B, MYL6, MYO1F, MYO1G, MYOM2, NAA38, NACA, NAIP, NAMPT, NAPA, NBPF15, NCF1, NCF2, NCF4, NCKAP1L, NCOA4, NCR3, NDFIP1, NDUFA1, NDUFA6, NDUFB2, NDUFB7, NELL2, NFATC2, NFKBIA, NHERF1, NIBAN1, NICOL1, NINJ1, NKG7, NOP10, NOP53, NOSIP, NOTCH2, NPC2, NPM1, NR4A1, NR4A2, NRGN, NRROS, NSA2, NUCB2, NUP214, OAZ1, OCIAD2, OS9, OST4, OSTF1, OXNAD1, P4HB, PABPC1, PARP8, PARVG, PASK, PAXX, PCBP1, PCED1B, PDE3B, PDE4B, PDE4D, PDIA3, PDIA6, PDK1, PECAM1, PFN1, PGAM1, PGD, PGK1, PGLS, PGRMC1, PICALM, PIK3AP1, PIK3IP1, PIK3R1, PILRA, PIM1, PIM2, PIM3, PKM, PLAAT3, PLAUR, PLBD1, PLEK, PLEKHA2, PLEKHB1, PLSCR1, PLXDC2, PMAIP1, POLR2G, POLR2L, POMP, POU2F2, PPBP, PPIB, PPIF, PPP1CA, PPP1R15A, PPP1R18, PPP1R2, PPP2R5C, PPP3CA, PPP4C, PRAM1, PRDM1, PRDX1, PRDX3, PRDX5, PRELID1, PREX1, PRF1, PRKAR1A, PRKCB, PRNP, PRR13, PRSS23, PSAP, PSMA4, PSMA6, PSMA7, PSMB10, PSMB2, PSMB3, PSMB6, PSMB8, PSMB9, PSMD8, PSME1, PSME2, PTBP3, PTGER2, PTP4A2, PTPN12, PTPN18, PTPN6, PTPRC, PTPRE, PXN, PYCARD, PYHIN1, RAB10, RAB11A, RAB11FIP1, RAB1B, RAB24, RAB27A, RAB29, RAB31, RAB37, RAB5C, RAB5IF, RAB7A, RAB8A, RAB8B, RABAC1, RABGAP1L, RAC1, RAC2, RACK1, RAP1B, RAP1GAP2, RAP2B, RASSF1, RASSF4, RBM39, RBM8A, RBX1, RCAN3, REEP5, REL, RELB, RGS1, RGS19, RGS2, RHOA, RHOB, RHOC, RHOG, RHOH, RIC3, RILPL2, RIOK3, RIPOR2, RNASEK, RNF11, RNF130, RNF149, RNF166, RNF181, RNF19A, RNF213, RNH1, RORA, RPL10, RPL10A, RPL11, RPL12, RPL13, RPL13A, RPL14, RPL15, RPL17, RPL18, RPL18A, RPL19, RPL21, RPL22, RPL23, RPL23A, RPL24, RPL26, RPL27, RPL27A, RPL28, RPL29, RPL3, RPL30, RPL31, RPL32, RPL34, RPL35, RPL35A, RPL36, RPL36A, RPL37, RPL37A, RPL38, RPL39, RPL4, RPL41, RPL5, RPL6, RPL7, RPL7A, RPL8, RPL9, RPLP0, RPLP1, RPLP2, RPN1, RPS10, RPS11, RPS12, RPS13, RPS14, RPS15, RPS15A, RPS16, RPS17, RPS18, RPS19, RPS2, RPS20, RPS21, RPS23, RPS25, RPS27, RPS27A, RPS28, RPS29, RPS3, RPS3A, RPS4X, RPS4Y1, RPS5, RPS6, RPS6KA1, RPS7, RPS8, RPS9, RPSA, RSL1D1, RSU1, RTN3, RTN4, RUNX3, S100A10, S100A11, S100A12, S100A4, S100A6, S100A8, S100A9, S1PR1, S1PR5, SAMD3, SAMSN1, SARAF, SASH3, SAT1, SATB1, SCP2, SCPEP1, SDCBP, SEC11A, SEC11C, SEC14L1, SEC61B, SEC61G, SELENOK, SELENOM, SELENOS, SELENOT, SELL, SEPTIN6, SEPTIN7, SERF2, SERINC5, SERPINA1, SERPINB1, SERTAD1, SERTAD3, SESN3, SET, SF3B5, SGK1, SGTB, SH2D2A, SH3BGRL, SH3BGRL3, SH3BP1, SH3BP2, SH3GLB1, SH3YL1, SHKBP1, SKAP2, SLA, SLA2, SLC11A1, SLC25A5, SLC2A3, SLC75A1, SLC7A6, SLC7A7, SMDT1, SNAP23, SNRPB, SNRPD2, SNX10, SNX2, SNX3, SOD1, SOD2, SPCS2, SPCS3, SPI1, SPN, SPON2, SQSTM1, SRA1, SRGN, ST13, STARD3NL, STK10, STMP1, STOM, STX11, STX7, STXBP2, SUB1, SUPT4H1, SUSD3, SYK, SYNE1, SYNE2, SYNGR1, SYNGR2, SYTL3, TACC1, TAGLN2, TALDO1, TAOK3, TAPBP, TBCB, TBXAS1, TC2N, TCEA3, TCF25, TCF7, TCIRG1, TENT5C, TESC, TESPA1, TGFB1, TGFBI, TGFBR2, TGFBR3, THEM4, THEMIS2, TIMP1, TKT, TLE5, TLN1, TM9SF2, TMBIM1, TMBIM6, TMC8, TMED5, TMED9, TMEM123, TMEM167A, TMEM176B, TMEM204, TMEM243, TMEM50A, TMEM59, TMEM9B, TMIGD2, TMSB4X, TMX4, TNFAIP2, TNFAIP3, TNFAIP8, TNFRSF1B, TNFSF13B, TOMM20, TOMM7, TPI1, TPM3, TPM4, TPP1, TPST2, TPT1, TRABD2A, TRAF3IP3, TRAPPC1, TRAPPC5, TRAT1, TSC22D3, TSEN54, TSHZ2, TSPO, TTC38, TUBA1A, TUBA1B, TUBA1C, TUBA4A, TUBB4B, TWF2, TXK, TXN, TXNIP, TYMP, TYROBP, UBA52, UBB, UBC, UBE2A, UBE2D1, UBE2J1, UBE2L6, UBL5, UQCRB, UQCRC1, UQCRQ, UTRN, UXT, VAMP8, VASP, VCAN, VCL, VDAC1, VIM, VMP1, VPS13C, VPS37B, VSIR, WARS1, WDR1, WDR83OS, WIPF1, WSB1, YBX1, YPEL5, YWHAB, YWHAQ, YWHAZ, ZBP1, ZBTB1, ZBTB38, ZEB2, ZFAND5, ZFP36, ZNF101, ZNF385A, ZYX

Column: mmc5.xlsx-1-gene
Caption: Supplementary data 5Datasets of 47 major cell types identified
Genes (780): AAK1, ABHD17A, ABI3, ACAA2, ACTN1, ACTN4, ADAM8, ADD1, ADGRE5, ADGRG1, ADGRG5, ADRB2, AIF1, AKNA, AKR1C3, ALDH2, ALOX5, ALOX5AP, ANXA4, ANXA5, ANXA6, AOAH, AP1S2, APMAP, APOBEC3C, APOBEC3G, APOL6, APP, AQP3, ARF6, ARHGAP9, ARHGEF3, ARIH2, ARL4C, ARL6IP1, ARL6IP5, ARPC2, ARPC5L, ASAH1, ASCL2, ATF7IP2, ATP2B1, ATP2B4, ATP5IF1, B2M, BACH2, BANF1, BCAP31, BCL2A1, BEST1, BHLHE40, BIN2, BIRC3, BRD2, BSG, BST2, BTN3A1, BTN3A2, BZW1, C12orf75, C19orf38, C1orf174, C1orf21, C5AR1, C9orf72, CALHM6, CALM1, CALR, CAMK4, CAP1, CAPG, CAPN2, CCDC12, CCDC69, CCDC88C, CCL4, CCL4L2, CCL5, CCND3, CCR7, CD14, CD160, CD164, CD244, CD247, CD27, CD28, CD2BP2, CD300A, CD302, CD320, CD36, CD37, CD38, CD3D, CD3G, CD4, CD44, CD47, CD5, CD53, CD55, CD63, CD68, CD7, CD74, CD79B, CD82, CD83, CD8A, CD8B, CD99, CDC42SE1, CDK2AP2, CDKN1A, CEMIP2, CEP78, CFD, CFL1, CFLAR, CFP, CHCHD10, CHST12, CIB1, CIMAP1B, CISD3, CLEC12A, CLEC2B, CLEC4A, CLEC7A, CLIC1, CLIC3, CMC1, CMTM7, CNN2, COL6A2, CORO1B, COTL1, CPPED1, CPVL, CREG1, CRTAP, CSF3R, CST3, CST7, CSTA, CTBP2, CTSA, CTSB, CTSC, CTSD, CTSH, CTSS, CTSW, CX3CR1, CYB561D2, CYB5B, CYBA, CYBB, CYCS, CYFIP2, CYRIB, DBI, DCTN3, DDIT4, DDOST, DDX21, DDX39A, DENND2D, DERL1, DGKA, DGKZ, DHRS7, DIP2A, DNAJB1, DNAJB6, DNAJC1, DOK2, DRAP1, DSTN, DTHD1, DUSP1, DUSP6, EBP, EEF1A1, EEF1B2, EEF1G, EEF2, EFHD2, EIF2S3, EIF3E, EIF3H, EIF3L, ENC1, ENSA, EOMES, EVI2B, EVL, F2R, FAM53B, FCER1G, FCGR2A, FCGR3A, FCGRT, FCN1, FCRL6, FDPS, FGFBP2, FGL2, FKBP11, FKBP1A, FLNA, FLT3LG, FOS, FOSL2, FOXP1, FPR1, FTH1, FTL, FXYD5, FYB1, FYN, G6PD, GAB3, GABARAP, GCA, GFOD1, GK5, GLIPR2, GNAQ, GNG2, GNLY, GNPTAB, GPR141, GPR183, GPR65, GPX4, GRAP2, GRINA, GRN, GSAP, GSTO1, GTF3C1, GUK1, GZMA, GZMB, GZMH, GZMK, GZMM, H2AC19, H2AC6, HAVCR2, HCK, HCST, HDDC2, HIF1A, HINT1, HIPK2, HLA-A, HLA-B, HLA-C, HLA-DMA, HLA-DMB, HLA-DPB1, HLA-DQA1, HLA-DQB1, HLA-DRA, HLA-DRB1, HLA-DRB5, HLA-E, HLA-F, HMGN3, HMOX2, HOPX, HSH2D, HSPA5, HVCN1, ID2, IDH2, IDI1, IDS, IER3, IFI27L2, IFI30, IFITM1, IFITM2, IFITM3, IFNGR2, IGF2R, IGFBP7, IGSF6, IKZF3, IL12RB1, IL2RB, IL2RG, IL32, IL6R, IL6ST, IL7R, INPP4B, IQGAP1, IRF1, IRF8, ITGAL, ITGAM, ITGB2, ITGB7, ITPRIP, JAK1, JAML, JAZF1, JUNB, KDM6B, KIR2DL1, KIR2DL3, KIR3DL1, KIR3DL2, KLRB1, KLRC1, KLRC2, KLRC3, KLRD1, KLRF1, KLRK1, LAG3, LAIR1, LAIR2, LAMP1, LASP1, LAT2, LCK, LCP1, LDHB, LDLRAP1, LEF1, LEPROTL1, LGALS1, LGALS2, LGALS3, LGALS9, LILRA5, LILRB2, LIMS1, LITAF, LLGL2, LMAN2, LPCAT1, LRP10, LSP1, LST1, LTA4H, LTB, LY6E, LY86, LYAR, LYZ, MACF1, MAD2L2, MAFB, MAL, MAML2, MANF, MAP3K8, MAPK1, MAPRE2, MARCHF1, MAT2B, MATK, MAX, MBP, MCL1, MCRIP1, MCTP2, MCUB, MED15, MEF2C, METRNL, MFSD1, MIB2, MIEN1, MLC1, MLLT6, MMP23B, MNDA, MPEG1, MPP1, MRPL10, MRPS6, MS4A6A, MS4A7, MSN, MT-ND1, MT-ND2, MVD, MYADM, MYBL1, MYL12A, MYL12B, MYO1F, MYO1G, MYO6, MYOM2, NACA, NAMPT, NAP1L1, NCAM1, NCF1, NCF2, NCF4, NCOA4, NCOR2, NCR1, NCR3, NDUFB2, NDUFB7, NDUFV1, NELL2, NFATC2, NFATC3, NFKBIZ, NHERF1, NINJ1, NKG7, NLRC3, NMUR1, NOSIP, NPC2, NPM1, NPRL2, NR4A1, NRGN, NT5C, OAZ1, OPTN, OSBPL5, OSTF1, OTUB1, OXNAD1, P4HB, PABPC1, PAG1, PAXX, PCSK7, PDE4B, PDE4D, PDIA3, PDIA6, PECAM1, PELI1, PFN1, PGD, PGRMC1, PIGT, PIK3IP1, PILRA, PIM3, PIN1, PITPNC1, PKM, PLAAT3, PLAAT4, PLAC8, PLAUR, PLBD1, PLEK, PLEKHA1, PLEKHF1, PLEKHG3, PLK3, PLOD1, PLP2, PLXDC2, POFUT4, POLR2G, POLR2L, POLR3GL, POMP, POU2F2, PPBP, PPIB, PPIF, PPP1CA, PPP1R12A, PPP1R18, PPP2R2B, PPP2R5C, PPP3CC, PPT1, PRAM1, PRDM1, PRDX5, PRF1, PRKACB, PRKCH, PRMT2, PRR5, PRR5L, PRSS23, PRSS57, PSAP, PSMB10, PSMB9, PSME1, PTGDR, PTGDS, PTGER2, PTMS, PTPN12, PTPN22, PTPN4, PTPN7, PTPRCAP, PXN, PYHIN1, R3HDM4, RAB1B, RAB27A, RAB29, RAB31, RAB37, RAB5IF, RAB9A, RABAC1, RAC2, RACK1, RALGDS, RALY, RAP1B, RAP1GAP2, RASA3, RASAL3, RASSF1, RASSF4, RASSF5, RBM39, RBM8A, RCAN3, RFTN1, RGCC, RGS10, RGS2, RGS3, RGS9, RHOB, RHOBTB3, RHOC, RHOF, RILPL2, RNASET2, RNF115, RNF126, RNF130, RNF166, RNF167, RNF213, RNPS1, RO60, RORA, RPA2, RPL10, RPL10A, RPL11, RPL12, RPL13, RPL13A, RPL14, RPL17, RPL18, RPL18A, RPL19, RPL22, RPL23, RPL28, RPL29, RPL30, RPL32, RPL34, RPL35A, RPL36, RPL36A, RPL37, RPL38, RPL39, RPL4, RPL5, RPL7, RPL8, RPL9, RPLP0, RPLP1, RPLP2, RPS11, RPS12, RPS13, RPS14, RPS15A, RPS16, RPS18, RPS19BP1, RPS2, RPS20, RPS21, RPS23, RPS24, RPS25, RPS28, RPS3A, RPS4X, RPS5, RPS6, RPS6KA1, RPS8, RPS9, RPSA, RSL1D1, RUNX3, S100A10, S100A11, S100A12, S100A6, S100A8, S100A9, S1PR5, SAMD3, SAMHD1, SARAF, SASH3, SAT1, SCP2, SDCBP, SDF2L1, SDF4, SELENOT, SELENOW, SELL, SELPLG, SEPTIN7, SERINC5, SERP1, SERPINA1, SERTAD1, SESN3, SF3B2, SGK1, SH2D1B, SH2D2A, SH3BP1, SHISA5, SIGIRR, SKAP1, SLA2, SLAMF7, SLC11A1, SLC15A4, SLC1A7, SLC25A37, SLC25A6, SLC2A3, SLC75A1, SLC7A7, SMCHD1, SMDT1, SNRPB, SNX2, SOCS3, SOD2, SORL1, SPI1, SPINT2, SPN, SPON2, SPSB3, SRPK2, SSBP3, STARD3NL, STAT4, STK10, STOM, STX11, STX8, STXBP2, SULT1A1, SUN2, SYNE1, SYNE2, SYNGR1, SYNGR2, SYPL1, SYT11, SYTL1, SYTL2, SYTL3, TACC3, TADA3, TAGLN2, TALDO1, TAP1, TAPBP, TBC1D10C, TBCB, TBX21, TC2N, TCF25, TCF7, TECR, TES, TFDP2, TGFB1, TGFBI, TGFBR3, THEMIS, TIGIT, TIMP1, TKT, TMBIM6, TMCO1, TMED2, TMED9, TMEM109, TMEM123, TMEM14C, TMEM154, TMEM160, TMEM176B, TMEM59, TMEM9B, TNFAIP2, TNFSF13B, TOX, TPI1, TPM3, TPM4, TPST2, TPT1, TRABD2A, TRAT1, TSC22D4, TSEN54, TSPAN2, TSPAN32, TSPO, TSPOAP1, TTC38, TUBA1C, TXK, TYMP, TYROBP, UAP1, UBB, UBC, UBE2F, UBXN11, UCP2, UHMK1, USB1, USP28, UTRN, UTS2, VAMP2, VAMP8, VCAN, VIM, VPS37B, WARS1, WDR1, WIPF1, XBP1, YWHAQ, YWHAZ, ZAP70, ZBP1, ZBTB1, ZBTB38, ZBTB44, ZEB2, ZFP36, ZFP36L1, ZNF385A, ZNF428, ZNF600

Column: mmc5.xlsx-2-gene
Caption: Supplementary data 5Datasets of 47 major cell types identified
Genes (85): AGTPBP1, APLP2, ATF7IP, BACH1, BCLAF1, BEST1, CAST, CCNH, CD14, CD302, CD46, CD55, CD83, CSF3R, CST7, CTSS, CUX1, CYBB, DDX21, DDX5, EVI2B, FCN1, FGFBP2, FGL2, FOS, FOXJ3, G0S2, GDI2, GNLY, H1-4, HBB, HIF1A, HLA-DRA, IER3, ITGA4, LCP1, LILRB2, LYST, LYZ, MNDA, MOB1A, MT-ND2, MT-ND5, MT-ND6, NAMPT, NCF2, NFKBIZ, NKG7, NR4A1, PCM1, PECAM1, PHF3, PILRA, PPT1, PRF1, PRP4K, PSAP, RASA2, RBM33, REL, RPL3, RPS2, S100A8, S100A9, SAMHD1, SAMSN1, SAT1, SERPINA1, SMCHD1, SOD2, SPI1, SPON2, TBXAS1, TGOLN2, TM9SF2, TMPO, TUBA4A, TUBB1, USP15, VCAN, VPS13C, WARS1, ZEB2, ZFP36, ZFP36L2

Column: mmc5.xlsx-3-gene
Caption: Supplementary data 5Datasets of 47 major cell types identified
Genes (536): AAK1, ABHD17A, ABI3, ABLIM1, ACTN1, ACTN4, ADGRG1, ADRB2, AHNAK, AIF1, AKNA, ALDH2, ALOX5, ANXA1, ANXA6, AP1S2, APLP2, APMAP, APOBEC3C, APOBEC3G, APP, AQP3, ARIH2, ARL4C, ARL6IP1, ARL6IP5, ARPC2, ARPC5L, ASAH1, ASCL2, ATP2B4, B2M, BACH1, BACH2, BATF, BCL2A1, BEST1, BIN2, BIRC3, BLVRB, BSG, BTG2, BTN3A2, BUB3, C12orf75, C19orf38, C1orf162, C1orf21, C5AR1, CALHM6, CALM1, CALR, CAMK4, CAPG, CAPN2, CCDC12, CCDC88C, CCL3, CCL5, CCR7, CD14, CD2, CD27, CD28, CD302, CD320, CD36, CD3D, CD3E, CD3G, CD4, CD5, CD52, CD55, CD6, CD68, CD69, CD74, CD79B, CD82, CD83, CD8A, CD8B, CD99, CDC25B, CDK2AP2, CDKN1A, CEBPD, CEP78, CES1, CFD, CFL1, CFP, CHST12, CIMAP1B, CLEC12A, CLEC2B, CLEC2D, CLEC7A, COTL1, CPPED1, CPVL, CREG1, CRIP1, CRTAP, CSF3R, CSRNP1, CST3, CST7, CSTA, CTSA, CTSB, CTSC, CTSH, CTSS, CTSW, CTSZ, CX3CR1, CYB561D2, CYBA, CYBB, CYFIP2, DBI, DGKA, DHRS7, DIP2A, DNAJC1, DSTN, DUSP1, DUSP6, EEF1B2, EEF1G, EEF2, EFHD2, EIF2S3, EIF3E, EMB, EMP3, EVI2B, F2R, FBXW5, FCER1G, FCGR2A, FCGR3A, FCGRT, FCMR, FCN1, FCRL6, FGFBP2, FGL2, FKBP1A, FLNA, FOS, FOXP1, FPR1, FTH1, FTL, FYN, GAB3, GABARAP, GBP5, GCA, GDI2, GIMAP7, GNG2, GNLY, GPR183, GPX4, GRINA, GRN, GSTO1, GUK1, GZMA, GZMB, GZMH, GZMK, GZMM, H2AC19, H2AC6, H3-3A, HCK, HCST, HIF1A, HLA-A, HLA-B, HLA-C, HLA-DMA, HLA-DMB, HLA-DPA1, HLA-DQA1, HLA-DQB1, HLA-DRA, HLA-DRB1, HLA-E, HLA-F, HMOX2, HOOK2, HOPX, HSP90AA1, HVCN1, IDH2, IER2, IER3, IFI30, IFITM1, IFITM3, IFNGR1, IFNGR2, IGFBP7, IGSF6, IKZF3, IL2RG, IL32, IL6R, IL6ST, IL7R, IQGAP2, IRF8, ITGA4, ITGAL, ITGAM, ITGAX, ITGB1, ITGB2, ITGB7, ITM2A, ITM2B, JAKMIP1, JAML, JUN, JUNB, JUND, KDM6B, KIF19, KLF3, KLRC3, KLRD1, KLRG1, KLRK1, KRTCAP2, LAG3, LAIR2, LAT, LAT2, LCK, LCP1, LDHB, LEF1, LEPROTL1, LGALS1, LGALS2, LGALS3, LGALS9, LILRA5, LILRB1, LILRB2, LIME1, LIMS1, LITAF, LSP1, LST1, LTA4H, LTB, LTBP4, LY6E, LY86, LYAR, LYN, LYST, LYZ, MACF1, MAFB, MAL, MAML2, MARCHF1, MATK, MAX, MBP, MCL1, MCUB, MED15, MEF2C, MFSD1, MLLT6, MNDA, MPEG1, MPP1, MRPL10, MRPS6, MS4A6A, MS4A7, MT-ND2, MYH9, MYL12A, MYL12B, MYO1F, MYO1G, NAMPT, NAP1L1, NCF1, NCF2, NCF4, NCOA4, NCOR2, NDUFB7, NELL2, NFATC2, NFATC3, NFKBIA, NFKBIZ, NHERF1, NINJ1, NIP7, NKG7, NOSIP, NPC2, NR4A1, NR4A2, NRGN, OASL, OAZ1, OPTN, P2RY8, PABPC1, PARP8, PATL2, PAXX, PCSK7, PDE4B, PDIA3, PECAM1, PELI1, PFN1, PGD, PGRMC1, PIK3IP1, PILRA, PIM2, PIM3, PKM, PLAAT3, PLAAT4, PLAUR, PLBD1, PLEK, PLEKHF1, PLK3, PLP2, POFUT4, POU2F2, PPBP, PPDPF, PPIB, PPIF, PPP1CA, PPP1R15A, PPP1R18, PPP2R2B, PPP2R5C, PPP3CC, PPT1, PRAM1, PRDM1, PRF1, PRKCH, PRMT2, PROK2, PRR5, PRR5L, PRSS23, PSAP, PSMB9, PTMS, PTPN4, PTPN7, PTPRC, PTPRCAP, PXN, PYHIN1, R3HDM4, RAB27A, RAB29, RAB31, RABAC1, RAC2, RALGDS, RAP1B, RASAL3, RASSF1, RCAN3, RGCC, RGS10, RGS2, RHOB, RILPL2, RNASET2, RNF130, RNF166, RNF167, RNF213, RORA, RPL11, RPL12, RPL22, RPL32, RPL4, RPL5, RPL7, RPL8, RPL9, RPLP0, RPLP1, RPS13, RPS3A, RPS5, RPS6KA1, RPS8, RSL1D1, RUNX3, S100A12, S100A4, S100A8, S100A9, S1PR5, SAMD3, SAMHD1, SARAF, SASH3, SAT1, SATB1, SCP2, SCPEP1, SDCBP, SELENOW, SELL, SELPLG, SEPTIN7, SERINC5, SERP1, SERPINA1, SGK1, SH2D2A, SH3BGRL3, SHISA5, SIGIRR, SIT1, SKAP1, SLA2, SLAMF7, SLC11A1, SLC25A37, SLC2A3, SLC75A1, SLC7A7, SMDT1, SNAP23, SNX2, SOCS3, SOD2, SPI1, SPINT2, SPN, SPOCK2, SPON2, SPSB3, SRPK2, SSBP3, SSBP4, STAT4, STOM, STX11, STXBP2, SULT1A1, SUN2, SYK, SYNE1, SYNE2, SYNGR1, SYPL1, SYT11, SYTL2, SYTL3, TAGLN2, TALDO1, TAP1, TBC1D10C, TBCB, TBX21, TBXAS1, TCF7, TFDP2, TGFBI, TGFBR3, THEMIS, TIMP1, TKT, TM4SF19, TMED9, TMEM109, TMEM123, TMEM14C, TMEM176B, TNFAIP2, TNFSF13B, TPM4, TPST2, TPT1, TRABD2A, TRAT1, TSEN54, TSPAN2, TSPAN32, TSPO, TTC16, TTC38, TXK, TYMP, TYROBP, UBB, VAMP2, VCAN, VIM, VPS26B, WARS1, YWHAQ, ZAP70, ZBP1, ZBTB38, ZBTB44, ZEB2, ZFP36, ZFP36L1, ZNF331, ZNF385A, ZNF428, ZNF683

Column: mmc5.xlsx-4-gene
Caption: Supplementary data 5Datasets of 47 major cell types identified
Genes (519): ABI3, ACAP1, ACTB, ACTN1, ADA2, ADGRG1, AGTPBP1, AGTRAP, AHNAK, AIF1, ALDH2, ALOX5, ANXA1, AOAH, AP1S2, AP2S1, AP3M2, APLP2, APMAP, AQP3, ARHGAP15, ARID5B, ARPC2, ARPC3, ARPC5, ARRB2, ASAH1, ATF7IP2, ATP6V0B, ATP6V0C, ATP6V0D1, ATP6V1F, BACH1, BCL11B, BCL2A1, BID, BIRC3, BLVRB, BNIP3L, BST2, BTG1, C19orf38, C1orf162, C1orf21, C5AR1, CALHM6, CAMK4, CAP1, CARD16, CASP1, CCL3, CCL4, CCL5, CCR4, CCR6, CD14, CD2, CD244, CD247, CD28, CD300A, CD302, CD36, CD3D, CD3E, CD4, CD40LG, CD5, CD52, CD6, CD63, CD68, CD69, CD74, CD79B, CD82, CD83, CD8A, CD8B, CDC14A, CDC25B, CDC42EP3, CDKN1A, CDKN1B, CEBPB, CEBPD, CEP78, CFAP36, CFD, CFP, CHST12, CIMAP1B, CITED2, CLDND1, CLEC12A, CLEC7A, CLIC1, CLIC3, CMC1, CMIP, CNPY3, CORO1B, CPPED1, CPVL, CRIP1, CRIP2, CSF3R, CSRNP1, CST3, CST7, CSTA, CTSA, CTSC, CTSD, CTSS, CTSW, CTSZ, CUX1, CX3CR1, CXCR4, CYBA, CYBB, CYRIB, DBI, DDIT4, DGKA, DIP2A, DNAJB1, DPP4, DUSP6, EEF1A1, EEF1G, EEF2, EEIG1, EFHD2, EML4, ERN1, FBXL5, FCER1G, FCGR3A, FCGRT, FCN1, FCRL6, FGFBP2, FGL2, FGR, FKBP1A, FLT3LG, FOS, FPR1, FTL, FXYD5, FXYD7, G6PD, GABARAP, GAPDH, GATA3, GCA, GK5, GLRX, GLUL, GNAI2, GNG5, GNLY, GNPTAB, GPR183, GRAP2, GRB2, GRINA, GRN, GSAP, GSTK1, GSTO1, GSTP1, GZMA, GZMB, GZMH, GZMM, H2AC6, H3-3A, HACD4, HCK, HCST, HIF1A, HINT1, HLA-DMA, HLA-DMB, HLA-DPA1, HLA-DPB1, HLA-DQA1, HLA-DQB1, HLA-DRA, HLA-DRB1, HLA-DRB5, HNRNPLL, HOPX, HSBP1, HSH2D, HSPA1A, HSPA1B, HSPA8, HVCN1, ICOS, ID2, IER3, IFI30, IFITM2, IFITM3, IFNGR1, IFNGR2, IGFBP7, IGSF6, IL2RB, IL32, IL7R, ILK, INPP4B, IQGAP1, IRF1, IRF8, ITGAL, ITGAM, ITGAX, ITGB1, ITGB2, ITM2A, JUN, JUNB, KDSR, KLRC3, KLRD1, KLRF1, KLRG1, LAIR1, LAIR2, LAMTOR1, LAT2, LCP1, LDHB, LEPROTL1, LGALS1, LGALS2, LGALS9, LILRA5, LILRB1, LILRB2, LIME1, LIMS1, LITAF, LMNA, LSP1, LST1, LTA4H, LTB, LY86, LYN, LYST, LYZ, MAFB, MAL, MAP2K3, MAP3K8, MARCHF1, MATK, MAX, MCTP2, MCUB, MEF2C, METRNL, MFSD1, MIDN, MIF, MNDA, MOB1A, MPEG1, MPP1, MS4A6A, MS4A7, MSN, MT-CO1, MT-ND4, MTPN, MXD1, MYL6, MYO1F, MYOM2, NAIP, NAMPT, NCF1, NCF2, NCOA4, NCOR2, NCR3, NINJ1, NKG7, NOP10, NOP53, NOSIP, NPC2, NPDC1, NPM1, NR4A2, NRGN, NSG1, NUP214, OAZ1, OCIAD2, ODF2L, OPTN, P2RY8, PAG1, PASK, PBXIP1, PCBP1, PEBP1, PECAM1, PGD, PI16, PIK3AP1, PIK3IP1, PILRA, PLAC8, PLAUR, PLBD1, PLEK, PLP2, PLSCR3, POMP, PPBP, PPIF, PRAM1, PRDX2, PRELID1, PRF1, PRKCB, PRMT2IP, PRMT9, PRSS23, PSAP, PTGER2, PTGER4, PTP4A2, PTPN12, PTPN18, PTPN6, PTPRC, PTPRE, PYCARD, PYHIN1, RAB1B, RAB24, RAB31, RAB5IF, RAC1, RAP1B, RASSF1, RASSF4, RCAN3, RGCC, RGS1, RGS10, RGS2, RHOA, RHOB, RHOC, RHOH, RIN3, RIOK3, RNF11, RNF130, RORA, RPL10, RPL10A, RPL11, RPL13, RPL13A, RPL14, RPL17, RPL18, RPL18A, RPL23A, RPL27A, RPL28, RPL3, RPL30, RPL32, RPL34, RPL35, RPL36, RPL36A, RPL37, RPL38, RPL39, RPL4, RPL41, RPL5, RPL6, RPL8, RPL9, RPLP0, RPLP1, RPS10, RPS12, RPS14, RPS15A, RPS16, RPS18, RPS19, RPS2, RPS20, RPS21, RPS25, RPS27, RPS27A, RPS28, RPS29, RPS3, RPS4X, RPS5, RPS6, RPS8, RPSA, RUNX3, S100A11, S100A12, S100A6, S100A8, S100A9, S1PR1, S1PR5, SAMD3, SAMSN1, SARAF, SASH3, SAT1, SCPEP1, SERF2, SERINC5, SERPINA1, SERPINB1, SERPINB6, SERTAD3, SGK1, SH3BGRL, SH3BGRL3, SH3BP2, SKAP2, SLA2, SLAMF1, SLC11A1, SLC25A37, SLC2A3, SLC7A7, SNAP23, SNX10, SNX2, SOCS3, SOD2, SPI1, SPOCK2, SPON2, SPTAN1, SRGN, STX11, STX7, STXBP2, SULT1A1, SUPT4H1, SYK, SYNE1, SYNGR1, TALDO1, TBXAS1, TC2N, TCF7, TESC, TESPA1, TFDP2, TGFBI, TGFBR3, TGOLN2, THEM4, THEMIS2, TKT, TLE5, TLN1, TMEM123, TMEM176B, TNFAIP2, TNFAIP3, TNFAIP8, TNFRSF1B, TNFRSF25, TNFRSF4, TNFSF13B, TOB1, TOMM7, TPM4, TPST2, TPT1, TRADD, TRAT1, TSC22D3, TSPO, TTC38, TTC39C, TUBA1B, TYMP, TYROBP, USP10, VASP, VCAN, VCL, VSIR, WARS1, ZEB2, ZFP36L2, ZNF331, ZNF385A
